Paper: PMC8288750
Source: Rummagene, which extracts columns of genes from supplementary tables. Genes are given as human symbols even where the study used another organism, and not in the table's order.

Column: nwaa066.nxml--Unnamed_0
Caption: in length in a size range where very few host proteins are found (Table **1**)  Tissue expressions of the six largest human proteinsGeneTTNMUC16OBSCNSYNE1NEBSYNE2
Genes (6): OBSCN, MUC16, NEB, SYNE2, TTN, SYNE1
